Gene lists read by software from the paper's tables and supplementary files (Rummagene). Names were converted to human gene symbols, whatever the organism studied; row order is not kept.

Genes (49): SCAF4, CTNNB1, ARHGAP5, MYOCD, KMT2B, NFE2L2, MBD6, PIK3R1, PRKDC, FGFR2, THSD7B, PPP2R1A, CNTNAP2, CNOT1, ERBB2, APC, PBRM1, PTEN, ARID1A, PIK3CA, SPOP, KRAS, SF3B1, CIC, C6, ZFHX4, EGFR, NF1, BRAF, ALG13, KMT2D, HCN1, SMAD2, CASP8, YLPM1, CD93, ANK3, NRAS, CTCF, TPTE, FBXW7, TP53, CDKN2A, CHD4, ZBTB7C, KANSL1, JAK1, HRAS, MFRP
Column: main.nxml--Gene
Caption: mutational data, which includes 3,175,929 mutations from 10,182 patients across 33 cancer types (Supplementary **Table 1**)  Genes showing 3 or more recognized hotspotsZNF442MDN1KIAA2026PPM1DDDX17DNAH5CSMD3MECOMATRXC5orf42UVRAGDNAH7TTNOR51S1RASA1SAMD9MGAADAMTS3ALBCHD1ZNF14ZNF732ZNF292ADNPTRIM23KIF20BCWF19L2OR2T2UNC79FAM193AZNF502SLCO1B7CCDC27CFAP61MSH6VPS13CBTBD7TDRD6GTF3C4PTPN11CCDC168GK2RALGAPA1CSGALNACT1PTPN13RPS6KA5MAN2A1B3GAT2CLCA4

Genes (48): DNAH5, CCDC27, VPS13C, BTBD7, KIF20B, GK2, CWF19L2, ZNF502, CFAP61, DDX17, ZNF442, MDN1, OR2T2, PPM1D, PTPN11, RASA1, ADAMTS3, MECOM, PTPN13, ZNF292, CHD1, TRIM23, B3GAT2, SAMD9, MSH6, ZNF14, OR51S1, ZNF732, LRTM3, DNAH7, BRD10, ALB, CSMD3, CLCA4, UVRAG, RALGAPA1, ATRX, RPS6KA5, GTF3C4, TDRD6, UNC79, FAM193A, TTN, ADNP, CSGALNACT1, MAN2A1, MGA, CPLANE1
Column: main.nxml--Gene_1

Genes (93): OR4K5, RSRC1, EPHX4, OR2A5, ASXL3, OR11H1, FLT3, PCDHGB4, KNSTRN, ADAMTS9, HMX3, CDH1, TP63, ZFHX2, RAB1A, SEC23B, ERICH4, DHX15, TRIM59, PRSS35, ADAMTS3, KIR3DL3, KLHDC7A, OASL, NHSL1, CENPE, CRNKL1, MYL1, SOX17, CNOT9, EGFR, TTC38, MXD3, ZNF559, SMURF2, CNTN5, CD55, BRINP1, RANBP6, TMPRSS11B, B4GALT5, SLC12A5, OR6C2, CD2, NCR1, ERCC2, TRIM6-TRIM34, RNF152, NPAS1, VHL, CCND1, ZBED2, AMY2B, ANKRD20A1, ITGB1, KDM6A, TSPAN18, IL37, UVRAG, TEX15, PROX2, RFX7, ACO1, OR2Z1, ERVMER34-1, APC, RAB8A, SF3B1, OR51S1, THAP5, ADAM2, NQO1, AKR1B1, SWI5, SLFN11, NPM1, SPOP, TC2N, C22orf31, OR5AK2, HTR3E, PATL2, CFHR4, ERLEC1, ZNF141, ZNF606, CORIN, KCNJ8, ZNF765, OR6C65, PLB1, CCNYL1, PSMD2
Column: mmc9.xlsx-Sheet1-Gene
Caption: Supplementary table 2Genes strictly cancer type-specific

Paper: PMC7339035
